Paper: PMC12022036
Source: Rummagene, which extracts columns of genes from supplementary tables. Genes are given as human symbols even where the study used another organism, and not in the table's order.

Column: 43856_2025_862_MOESM3_ESM.xlsx-Table_S1-Unnamed_1
Genes (72): CXCL9 CCL25 ALDH1A1 IL6 REG1A TFF3 CXCL8 PGLYRP1 SPINK1 RBKS IKBKG DEFA1 IGFBP1 AKR1B1 CRISP2 MB SAA4 MMP12 FSTL3 TREML2 FABP2 CA2 THOP1 PRSS2 PTS FCER2 CCN5 PRTN3 CFHR5 STC1 CD300LG CGA ICAM2 XG AMBP CCL14 SMOC2 GLO1 CHIT1 PARK7 CA4 QDPR PVALB PI3 DLK1 APEX1 IFI30 TFF2 CD209 MYOC PPY TXLNA CLEC11A REG4 VSIG4 SNAP29 GDF15 ANGPTL4 SELP FGF2 GFER THBS4 CCL15 ARSB CPA1 LIF RETN SPINK4 CD27 CST6 TNFRSF13B FABP4

Column: 43856_2025_862_MOESM5_ESM.xlsx-Table_S3-Supplementary_Data_3_List_of_genes_and_their_expressed_cellular_compartments
Genes (64): SERPINE1 THOP1 QDPR ANGPTL4 CCL25 CA4 RETN FABP4 PRSS2 IL33R TXLNA IL6 XG SMOC2 CA2 PVALB PTS PIGR MB LGALS4 ALDH1A1 SPINK1 PI3 TNFRSF13B SPINK4 TREML2 TFF3 ARSB NPPB MYOC AGER IKBKG VSIG4 FGF2 MMP12 IL2RA THBS4 AKR1B1 CST6 ICAM2 FSTL3 GFER CD27 FCER2 CRISP2 CLEC11A APEX1 PRTN3 LIF BLMH CXCL9 GLO1 IGFBP1 GDF15 SELP CD209 AMBP SNAP29 STC1 CPA1 PGLYRP1 CXCL8 PARK7 RBKS

Column: 43856_2025_862_MOESM6_ESM.xlsx-Table_S4-Unnamed_1
Genes (103): FABP4 CCL18 TIMP1 GUSB GLO1 CTSL FGF21 PRSS8 PRTN3 CD200 ICA1 DPP6 IL2RA ANGPTL4 CA9 REG3A IL6R TFF3 CD164 ANPEP CLEC1B CCL16 CNTNAP2 REG1A CR2 CLEC14A CD59 CXCL14 MMP3 FABP2 PRSS2 MSR1 CD209 PI3 B4GALT1 TNR SDC4 CCN5 CD93 SPINK4 TFF2 PEBP1 RBKS FCN2 GP1BA MMP7 KLK4 CD300LG LGALS1 PGLYRP1 ANG CNTN2 EPO GALNT10 CCL15 CD63 ACVRL1 SOD1 DEFA1 SPINK1 MMP12 NPPC AMBP ENPP7 PLXDC1 ASAH2 HSPB6 AHCY CCL4 REG4 QPCT LGALS4 ERBB4 TFRC TREML2 ICAM3 THOP1 PIGR MEPE ARSA OSCAR TIMD4 HMOX1 SAA4 PRDX1 ICAM2 ADGRE2 SIRT2 FRZB IL7R VEGFA SPP1 CTSZ F11R CBLIF DKK3 CTSD CPVL MFAP5 GPNMB PPM1B DLK1 CDH5
